Paper: PMC10324981
Gene lists read by software from the paper's tables and supplementary files (Rummagene). Names were converted to human gene symbols, whatever the organism studied; row order is not kept.

Column: TMDN_A_2187655_SM6033.doc-0-Subset_Partitions
Caption: Supplemental Material  Click here for additional data file
Genes (9): MT-ND2 MT-ATP6 MT-ATP8 MT-CO1 MT-CO2 MT-ND4L MT-ND1 MT-ND5 MT-ND3
